Paper: PMC1236921
Gene lists read by software from the paper's tables and supplementary files (Rummagene). Names were converted to human gene symbols, whatever the organism studied; row order is not kept.

Column: 1471-2164-6-111.nxml--Gene_symbol
Caption: for a further exploration of the pathology. These 17 genes are: ACTG1, ATP5B, ATP6, ANGPTL**4**  Genes induced in IUGR16S ribosomal RNABC014242cDNA DKFZp686G03142COTL1CUL4BDAFFEM1CFTH1GLIPR1IMAGE:3453987IGF2IMP-3KIAA1354LOC285429LOC374933MGC2714ND1PAPOLASND1TPI1
Genes (11): CD55, COTL1, CUL4B, FEM1C, FTH1, GLIPR1, IGF2, MT-ND1, PAPOLA, SND1, TPI1
